Source: Rummagene, which extracts columns of genes from supplementary tables. Genes are given as human symbols even where the study used another organism, and not in the table's order.

Genes (17): ACE, AGTR1, AHR, CCR2, CXCR4, ESR1, ESR2, GSTA1, HDAC3, JUN, MMP1, MMP9, NR1H4, TGM2, THRB, TLR4, TLR9
Column: main.nxml-Table_1-Target_name

Paper: PMC12719975
